Paper: PMC7585736
Gene lists read by software from the paper's tables and supplementary files (Rummagene). Names were converted to human gene symbols, whatever the organism studied; row order is not kept.

Column: v1.xml-TABLE_1-Gene
Genes (15): ERBB2, DNMT3A, ROS1, FGFR1, TSC1, TP53, JAK2, AR, RB1, ATM, MYC, POLD1, NTRK2, BRCA2, KMT2A
